Paper: PMC8835732
Gene lists read by software from the paper's tables and supplementary files (Rummagene). Names were converted to human gene symbols, whatever the organism studied; row order is not kept.

Column: ijms-23-01272.nxml--Target_Genes
Caption: The primers were provided by Generay Biotech and are listed in Table 2 and **Table 3**  Primers of pig for real-time PCRGAPDHGCGPCSK1G6PCGSK3βPCK1HK2GLUT4NF-ΚBNLRP3ASCCaspase1GSDMDIL-1βIL-18Lgr5ChgA
Genes (10): G6PC1 GAPDH GCG GSDMD HK2 IL18 NLRP3 PCK1 PCSK1 SLC2A4
